Paper: PMC3013145
Source: Rummagene, which extracts columns of genes from supplementary tables. Genes are given as human symbols even where the study used another organism, and not in the table's order.

Column: pone.0016012.s009.xlsx-Sheet2-Table_S7_PCR_primer_details
Caption: PCR primer details. (XLSX)  Click here for additional data file
Genes (49): MSH3, TCF7L2, ANKRD49, P4HB, MBD4, AIM2, ASTE1, NSD2, KCNC1, RAPH1, PLAAT4, MARCKS, TGFBR2, TAF1B, RTKN2, COXFA4L3, RAB40C, ERCC5, EPHB2, RGS12, ACVR2A, EP300, CCKBR, ZNF133, RTN3, HOXB7, SF3B2, TCERG1, DYRK3, IGF2R, TTK, TFE3, ST8SIA6, NTAN1, PA2G4, SREK1IP1, ASXL1, CASP5, SP100, GPATCH4, TMEM97, CREBBP, VRK2, EAPP, MED8, PTHLH, FBXL3, SAFB2, INTS8

Column: pone.0016012.s007.xlsx-Sheet1-Table_S5_NMD-R_transcripts_assessed_for_potential_HLA-A_0201_epitopes
Caption: assessed in 80% of cases[26]. We assessed mutant C-termini arising from common NMD-R mutations (**Table S5**)  NMD‐R transcripts assessed for potential HLA‐A*0201 epitopes. (XLSX)  Click here for additional data file
Genes (20): TMEM97, TFE3, MARCKS, PA2G4, EPHB2, ASXL1, FBXL3, ACVR2A, ASTE1, AIM2, EAPP, RAPH1, VRK2, TCF7L2, NTAN1, PTHLH, RTKN2, SREK1IP1, MED8, TTK

Column: pone.0016012.s005.xlsx-Supp_Data_2-Gene
Caption: Excluding hypothetical genes (prefix LOC or KIAA), 179 cMS-containing genes satisfied our selection criteria (**Table S3**)  Genes with at least 8 mer cMS predicted to generate NMD‐resistant transcripts with mutant C‐terminus at least 10 amino acids in length. (XLSX)  Click here for additional data file
Genes (159): DNM1, ZNF133, LMTK3, ASH1L, CBARP, NUCB2, P4HB, ADNP, HACD4, ADAMTSL4, ZFPM1, AIM2, ISG20L2, HBS1L, MARCKS, BCL9L, SLAMF1, TFE3, OSBPL1A, SMAD7, TCF7L2, KCTD16, VRK2, KCNC1, SPANXN3, RAPH1, ZNF563, XRCC2, DEFB118, NUDT7, FRA10AC1, MARVELD2, TMEM97, HAGHL, FBXL3, ITGA6, ZDBF2, TTK, TRIM17, RAE1, ZFP90, ST8SIA6, PPP1R1A, BLOC1S6, AGT, KANSL1L, FAM111B, FLG, RHBG, ZNF567, AP1S1, HOXB7, GPATCH4, ZNF793, GINS1, NOL7, RAB40C, GLRX2, ZFP37, CEL, ASXL1, RTKN2, BEND5, SAFB2, FANK1, RAB40B, GLIS2, SETDB2, RTN3, RANGRF, STAMBPL1, ZMYM5, ZNF43, LIMK2, CKAP2, HMX3, MASP1, TCERG1, C14orf39, ERCC5, ZNF552, EAPP, PPIP5K2, HOMEZ, SLC22A10, TBC1D23, DYRK3, BBX, ZNF776, GRIK2, NTAN1, WDR87, NKAPD1, SPANXN2, DHRS9, NOP58, TRIM26, TDRD1, ZNF469, RNF103, MOB1B, RGS12, NSD2, FGF7, LRRIQ1, TAF1C, ZNF514, ANKRD49, CATSPERT, PLAAT4, CCKBR, POLR1F, SLC9A4, CPVL, LRRC17, AFG2B, NOPCHAP1, ZCRB1, PRTG, ZNF572, ENO4, INTS8, SREK1IP1, ZNF34, CNOT1, ZNF292, PRRG1, TERB1, PLA2R1, HLA-F, RNASEH2B, ASTE1, THAP5, CCDC43, CBX8, RBMX2, DMWD, CIMAP1D, IRX5, COXFA4L3, LAMB4, CARF, TOPORS, PA2G4, MED8, GDF7, SLC16A4, SACS, STAU2, AGGF1, SLC45A4, BEGAIN, MAPDA, ADGB, SMARCC2, SP100, ASXL3, SF3B2, EEF1AKMT3

Column: pone.0016012.s005.xlsx-Table_S2-Table_S3_Genes_with_at_least_8mer_cMS_predicted_to_generate_NMD-resistant_transcripts_with_mutant_C-terminus_at_least_10_amino_acids_in_length
Genes (161): AIM2, ZFP90, ASXL1, NKAPD1, IRX5, CCKBR, TOPORS, RTN3, TTK, SLC22A10, GINS1, CARF, GLRX2, CIMAP1D, TERB1, C14orf39, MED8, TFE3, EPHB2, RHBG, BEND5, NOPCHAP1, NOL7, ZFPM1, CPVL, SP100, PPIP5K2, ADGB, SACS, ASTE1, CBX8, SMAD7, HACD4, GRIK2, HAGHL, RANGRF, PA2G4, NSD2, SETDB2, CBARP, ZNF776, KANSL1L, DYRK3, GLIS2, NUDT7, ZNF572, TAF1C, PPP1R1A, FANK1, ITGA6, XRCC2, DMWD, BLOC1S6, SLC16A4, ADAMTSL4, ZNF34, FRA10AC1, RTKN2, TDRD1, DEFB118, ZCRB1, PTHLH, FLG, DNM1, SAFB2, ADNP, CKAP2, CATSPERT, FAM111B, NOP58, AFG2B, RNASEH2B, RNF103, SPANXN2, MAPDA, STAU2, SLC45A4, PRTG, ZNF43, HMX3, CEL, LMTK3, BEGAIN, GDF7, KCNC1, ZNF292, RAB40B, ST8SIA6, BCL9L, LRRIQ1, P4HB, MASP1, MARVELD2, TCERG1, POLR1F, ZNF552, ZNF793, INTS8, FGF7, ASXL3, AGGF1, TMEM97, KCTD16, THAP5, AP1S1, RAE1, COXFA4L3, OSBPL1A, ZNF133, CCDC43, ERCC5, WDR87, MOB1B, PRRG1, RAB40C, EAPP, RAPH1, SMARCC2, VRK2, TRIM17, PLAAT4, NTAN1, NUCB2, ZNF567, HOMEZ, GPATCH4, LIMK2, ZDBF2, RGS12, BBX, ZNF469, SLC9A4, HLA-F, SREK1IP1, AGT, CNOT1, TBC1D23, ENO4, ZFP37, ZMYM5, LAMB4, ASH1L, TCF7L2, ISG20L2, EEF1AKMT3, DHRS9, MARCKS, ZNF563, HOXB7, STAMBPL1, SF3B2, TRIM26, LRRC17, PLA2R1, ZNF514, SPANXN3, HBS1L, ANKRD49, SLAMF1, FBXL3, RBMX2

Column: pone.0016012.s004.xls-Table_S2a-Table_S2a_Genes_with_mononucleotide_cMS_predicted_to_generate_NMD-resistant_transcripts_-1_base_cMS_frameshift_mutation
Caption: based on criteria predicted to encode for NMD-irrelevant mutant transcripts[24], which are intrinsically NMD-resistant (**Table S2**)  a. Genes with mononucleotide cMS predicted to generate NMD‐resistant transcripts (−1 base cMS frameshift mutation). b. Genes with mononucleotide cMS predicted to generate NMD‐resistant transcripts (−2 base cMS frameshift mutation). c. Genes with dinucleotide cMS predicted to generate NMD‐resistant transcripts (−1 repeat cMS fraemshift mutation). d. Genes with dinucleotide cMS predicted to generate NMD‐resistant transcripts (−2 repeat cMS frameshift mutation).(XLS)  Click here for additional data file
Genes (1088): CDH5, ZNF23, FNDC7, MAGI3, BMP1, EPHB2, FILIP1L, ZNF552, DYRK3, HECTD4, CCPG1, CIMIP1, TM9SF1, THAP9, ZSWIM2, ZNF675, CATSPERT, FETUB, MAPDA, EIF2A, BRWD1, ZNF226, SETD7, MPV17L2, CFAP47, THAP12, ADGRD2, DEFB110, MEF2B, SPATA2L, GPANK1, ZNF148, MCM6, DIDO1, LGR4, INKA2, TTLL2, NT5DC1, TMEM41B, OGFRL1, ADGRL1, SEMA6B, ZNF34, BICRAL, JHY, POTEE, ADGRL4, REXO2, DMD, SPAG11B, SEBOX, SNAPC2, DOK7, SETDB2, CKAP2, HRH4, OBI1, PRRG1, CDR2, ASXL1, KMO, ADAMTSL4, PTOV1, QTRT2, ATAT1, AQP7, POGK, CACNA1G, MGST1, ZNF253, APC, CCDC34, IRX5, CHRNA9, BTNL3, ZNF43, ZCCHC10, KIR2DS2, BLOC1S6, RPL26L1, GPC2, TRNT1, TAS1R3, NT5M, KCTD16, ITGA6, LIMK2, UGCG, WDR55, RPRD2, ARHGAP29, ZBTB41, BLZF1, DEPDC1, MYO3B, DDX55, FBXL3, PDX1, SHTN1, NOL7, NKX1-2, POLR3G, TRIM4, GP6, BCL10, ZNF283, TSR2, NUCB2, ZMYM1, ZNF429, PWWP2A, IQSEC2, PITX3, ZNF223, GLIPR1L2, MARVELD2, SPG7, TBX4, C19orf12, SLC25A14, EBPL, CARF, PSMD1, ZNF519, BTBD1, RNF25, PRPF40A, RTKN2, PLEKHG2, FOXM1, CDKAL1, ZDBF2, TASOR, ALG10, PAX6, CDKL3, VPS37B, RAB40B, HACD3, SLC9A4, LMTK3, ZNF776, MIF, ZNF573, TFE3, RAB11FIP5, SORBS2, MTERF1, TEX38, PIAS3, PHF3, TAF7L, RAVER1, PHAF1, PMEPA1, PTX4, ATXN3, MTIF2, CXorf58, PTPN23, GTPBP10, RAD23A, PLEKHG7, CRTC1, ADNP2, FASLG, ZNF626, DSCAML1, TRIP10, TPST2, USP1, ZFY, FAM117B, SLC30A3, EIF2AK4, BDP1, ISG20L2, GLB1, BATF3, EHD4, SALL4, MORC1, COX19, TTK, ZNF684, BAG5, DAPL1, IWS1, HP1BP3, ZNF549, ATF4, ZNF492, SIRAL2, SLC23A2, OVGP1, ESRRG, MOGS, PIEZO2, IL15, USF3, TSC22D1, OLFML3, MRPL15, INO80E, PTCHD3, PRKCH, FAM222B, BTN2A2, ZNF735, POLE3, ZNF583, ZNF219, RPP40, DGKZ, KMT5C, PCDH15, AGGF1, MYCBP2, LRP4, NSUN6, BEST3, FIGN, ZNF564, MB21D2, RNF10, DISP3, ELK4, DNAH11, CEP44, GAL3ST4, RBM18, FEM1C, REST, RBM43, TJP3, HS3ST2, RXFP2, JAKMIP1, SPATA31A6, P2RY13, ST6GALNAC6, CRYGA, ZDHHC3, CTNNA3, ASIC4, PPIG, CPEB2, KCNB1, PCED1A, ZNF165, KCTD3, VCPIP1, CBX8, MICOS13, HS6ST2, FSAF1, KIRREL2, DAZAP1, ZNF449, SMAD7, RNF11, GPR156, ZNF471, VRK2, TAF11, ZNF292, ARHGAP1, DNM1, IFI44, SAAL1, PCDH1, TMEM97, CEP290, POTEF, SLPI, NR2C2, CXorf66, BARHL1, STK38, CSGALNACT1, TCERG1, ZKSCAN1, KBTBD4, SH3BGRL2, IL2RG, C14orf39, NOTCH4, IKBIP, KIR2DS5, C1orf116, CCDC152, FAM111A, PRKN, RNF13, C2orf78, DHX16, CCZ1B, C12orf42, UBE2Q1, HEBP2, ZNF490, MARVELD3, SETMAR, SPANXC, NREP, LTBP2, FBRSL1, CASP8, ZNF570, MCEE, FRMD7, QPCT, SPTLC3, SAMHD1, EIF4H, BEGAIN, AVEN, HESX1, NAPEPLD, CBR3, EMILIN3, TADA2A, CERK, SPANXN3, DNAH14, ZNF117, GLRX2, ATP2B3, ADAMTS1, CEL, DCSTAMP, LHX1, FRMD4A, RPGR, ACVR2A, AVL9, PTTG1IP, TDRD1, MEPE, DEFB127, C16orf89, PHF20L1, ZFPM1, TOPBP1, TRIM17, SH2B2, HOXA3, KNG1, CHPF2, PYGO2, CDK9, LRRIQ1, ADGRA2, CCKBR, TMEM230, AADACL3, ZNF469, LRRC17, IKBKG, SLC25A36, GPSM1, NOBOX, RNASEH2B, CCDC92, ADCY10, PGBD1, CC2D2B, SPATA31A7, SENP5, ERI2, ZNF567, ANKRD6, NPM2, HGS, ZNF114, ZNF75A, TMBIM4, KL, CDCA2, SCNN1A, FAM186B, NIFK, BABAM2, HLA-F, SLC22A10, PSENEN, ZNF681, ZFP90, DCLRE1C, PLAAT4, RNF103, PTPN20, ENDOD1, NUP210L, DNAI3, ZC2HC1B, JARID2, RIT2, ZNF195, ALG12, PRKAA2, CCDC27, SPANXA2, CBARP, FGF5, IFT74, CDC42EP1, POLR1G, ZFHX4, ZC3H6, SCN9A, SLC6A3, CACNB2, SGO1, CNGA1, NOPCHAP1, VEGFB, PDE7A, ARID1A, MYCT1, PNISR, INTS8, DHRS9, CCDC43, MIDEAS, CDH19, TRIM64, PTPN5, TSLIG3C, CTLA4, KIFBP, IL5, TET3, ZFAND6, ZNF557, IRF1, ZNF514, NBPF10, PLEKHH1, GUF1, COL8A2, CLEC12A, SPANXN2, UBD, ATP5MG, YEATS4, PIGZ, IL21R, EIF3J, SPRED3, UST, SP100, ZIM3, ZNF48, ZNF442, PVRIG, SPRTN, JAML, SPINK7, SMARCC2, SF3B2, CXCL16, ST8SIA6, MOB1B, DEFB118, VAX1, ST3GAL6, DNAAF3, DEDD2, CDK20, SPATA31A5, AP1S1, WRAP53, CCDC47, NUGGC, TBC1D10C, BEND5, ZNF138, GPALPP1, ZFX, HACD4, TERB1, TNFSF10, COL8A1, SELL, KCNC1, GNAZ, EFNB3, CHD7, KCNK13, TCP10L, TRPM1, PWWP2B, CCT6B, FSTL4, BEND3, GRIN2A, WDR41, TBC1D23, NUP35, CDH10, LIAT1, IFIT1, PPP1R1A, BCL9L, GOT1L1, ANKRD44, RDH5, ZNF124, RHOQ, ZNF311, ASXL3, QRFPR, SPATA1, MARCKSL1, RNF6, PHF21A, TSLIG3B, DZIP1, SYCP3, ZNF365, EGR1, ZNF98, MINDY2, MYL11, NLGN3, DVL3, ERCC5, BCAP29, KDM7A, TMX1, CNTNAP3, RARA, SAFB2, ADD3, PKNOX1, CEACAM5, GOLIM4, GP1BA, CFAP206, UTP20, SCAND3, DDX60L, RETREG2, ZMYM6, CACNG3, CCDC38, TAF1C, ZNF844, PLA2R1, ASTE1, PYGL, DVL2, ZNF708, ALG10B, FAM219A, CDC40, SPX, CTCF, DAPK1, ZNF506, KIAA0319, LRWD1, ASPN, SLC38A10, NECTIN2, G3BP2, SPATA31A3, PIP5K1C, KRAS, ZNF432, RBMX2, ZNF180, ZNF737, C10orf120, ZNF44, SLC24A5, CASD1, METTL6, NEBL, GPATCH4, IL7R, ACSM3, SEMA6C, KMT5B, ECSIT, CTSH, ZNF90, KIR2DL1, CD46, LCP2, ARHGAP24, OSMR, CCDC73, CDCP2, FMO5, WBP11, RNF5, DGKA, BAZ2B, CUX2, PRRG3, SPANXB1, CLSTN3, DACT1, OTUD6B, ZNF280D, ABR, SCN2B, CCDC3, MYNN, RGS2, VCF1, RAPH1, VAX2, CCDC144A, ZNF26, EFNA4, PPIP5K2, DTWD1, NR2E1, C16orf46, NOP58, ZNF540, UGT2A1, INO80D, QSER1, CFAP65, PACC1, BBX, FAM111B, WIZ, THAP5, EHHADH, LCLAT1, CHLSN, TXLNB, CHST9, EEF1AKMT3, HAGHL, GRIK1, MDM2, GAS6, CLGN, HCN4, GIPC3, CCDC142, CIMIP6, GBP3, MED8, BLOC1S2, ZNF700, C15orf40, LRRC8C, CYLC2, DNAJB2, TTN, WNT1, HCFC1R1, SLC26A8, TSHZ2, HPSE, SLAMF1, DMWD, BLM, ZKSCAN5, SSH2, MEAK7, WBP1, P4HB, FAHD2A, GDF7, COX16, SLC7A6, GALC, SLC45A4, TRAF3IP2, GLIS2, UBTD2, PTCHD1, SNX33, ZMYM5, BRSK1, LAMB1, CNTLN, MASP1, CSMD3, ZNF331, ZRANB2, NKAPD1, GCSAM, TRH, GMCL1, CDX2, CACNA1H, ZKSCAN4, CPVL, RAB40C, RIOK1, ZNF57, TRRAP, MRPS31, DBF4, DMBT1, ZNF468, RLN1, PCOLCE, CNOT1, ARID5B, CACNA1I, KIR2DL3, CKAP5, NRXN2, LGI4, IFRD1, HBS1L, SPTY2D1, RECQL, NEIL3, CIMAP1D, GCDH, ZCCHC7, RNF39, CARD6, AIM2, BSCL2, PARD6G, AKAP12, NLRP7, WDR87, PARP11, COQ2, CT55, CENPE, SREK1IP1, ZNF133, GRIK2, MGAT4C, RHOU, SF3B4, ZNF318, NUDT15, ZNF619, TSHZ3, R3HDM2, TIMP3, XRN1, SYCP1, CNIH1, LOXL2, AGA, NAA25, KIAA0408, MS4A2, TNFAIP3, GINS1, NXT2, SYVN1, KCNQ1, NSD2, BBS10, ADGRA1, ZNF563, CDH6, RTN3, PHF12, SHOC1, NDUFS4, HEATR5B, LUC7L3, ZFTRAF1, XPO5, HAPLN4, MRTFB, PTCH1, BRIP1, STAU2, ZNF799, ZNF415, SCAF11, TTC29, ADAM15, SLC67A2, CACHD1, LHCGR, MBOAT2, TCHHL1, ZNF791, ZNF718, LZIC, PRTG, LAMB4, SLC25A33, ZCRB1, DCD, RALGAPB, KLF3, MS4A1, CRIPT, TNPO1, KCNH5, SLC16A4, RGS12, NEK8, ARHGAP17, WNT9A, ZNF273, ZNF354A, LSMEM1, NUDT7, ZNF7, ZNF215, MYO1A, ATXN1, BCL11A, PNPLA7, ADGB, SERPINA1, TP53RK, ERG, SPATA31A1, AOAH, ARHGAP33, WDR64, SLC60A2, TOPORS, KCND2, CCDC125, FANK1, TRIM26, ANKRD49, CFAP58, ASXL2, CYP4Z1, CHD1, ZNF517, TAF15, NKX6-2, STX2, VPS37D, EP300, PPP6R1, ZNF454, TOR2A, FRA10AC1, TMEM165, CD1E, ZBTB20, ARHGAP18, HDAC2, GPR158, PA2G4, ZNF572, MTHFD2L, NUDT19, CDK12, MESD, FAM216A, RFX7, SLC9A2, SALL3, ZNF341, ZNF486, KIAA1586, DISP2, MED1, KLHL42, MUC7, ABCA5, WDR48, CBX4, ZNF484, SLC26A7, ZMIZ1, NES, BTN3A2, TMEM182, NXPE4, SOS1, ATG5, SACK1A, NPS, AFG2B, FRMPD3, PLAG1, VWA1, GOLGA2, MEGF6, SPESP1, NKD1, MEN1, HMGN5, SGMS2, TAC4, RAE1, LIM2, ASH1L, MFAP5, GKN1, MPIG6B, GAS2L1, EPHX4, PDZD8, ZNF443, FGF7, HOMEZ, TMTC3, TRIM5, DRC12, ARHGAP22, CAMSAP2, EAPP, AKT1S1, BKGD, RTP5, NTAN1, PPM1D, SNX10, TCF7L2, KRT73, SACS, DYRK1B, PI4K2B, FKTN, TM6SF1, ZNF701, OSBPL1A, PHF11, ADH7, GPR179, DOCK3, AGT, MTFMT, KANSL1L, NLRP2, CIC, C1orf122, RPS6KA3, ZNF84, LRRC31, XRCC2, CBLL1, IRX3, IQCC, BCL7C, ZBTB35, PRPF38B, USPL1, ZNF347, TRPS1, PSMA1, ISM1, STAMBPL1, HTR2A, HMX3, ZNF12, KIR2DS1, IL1RAP, FLG, CLCN3, ARFGAP1, RBBP6, ADNP, IL36B, SPAG11A, ATXN2L, BCORL1, COXFA4L3, ZNF804A, KRT79, SPANXA1, HTR7, SYNGAP1, C5orf52, C7orf57, RHBG, KRR1, ZNF711, ZNF668, SALL2, OCIAD1, ZNF234, AIDA, HIVEP1, ERCC6L, PLA2G15, MARCKS, AK9, ZNF101, PCDH8, ATP5MK, AP5Z1, KLHDC1, DTX4, MRPL33, KPNA7, TSKS, ENO4, IL11, HIC2, RP1, CACYBP, TRMT1, FAM209A, ANKRD26, CXCL9, TSBP1, UBE2K, HNF1B, BAG4, RPL27A, POU2F2, ZNF93, RANGRF, WNT8B, HSPA4, ANGPTL6, HOXB7, KCTD6, KIR3DL1, PCLO, ALDH4A1, CCDC122, HEXD, RPS8, LRRCC1, SLC22A4, TYW3, POLR1F, TMEM184A, SLC27A3, FOXN2, OPRPN, TTC33, TMOD1, ZFP57, SH3GLB2, HIC1, HOXC6, FAM13B, NAPSA, RGS22, SPAST, GNAT3, ADM, PFN4, RPL32, ZNF300, MLLT1, RSPO3, CREBBP, SPDYA, MISO1, TMPO, ZMAT1, ZNF793, RSRP1, LRRC66, ABL2, NOTCH3, SRFBP1, NFATC3, VIRMA, SETD5, PLSCR3, ZFP37, DVL1, PIP4P2, FAHD2B, ZNF624, DISP1, NECTIN3, CCDC170, SH3BP1, HFM1, ATL1, OCIAD2, KBTBD2, ZNF416, HOXD8, MX2, GGPS1, SMTNL1, TTF2, KCNJ3, NWD2, CGRRF1, PGBD2

Column: pone.0016012.s004.xls-Table_S2b-Table_S2b_Genes_with_mononucleotide_cMS_predicted_to_generate_NMD-resistant_transcripts_-2_base_cMS_frameshift_mutation
Genes (1049): HEBP2, ZKSCAN5, TSLIG3B, EGR1, MCHR2, PPP6R1, KCNJ3, RBM18, ZNF469, MESD, CFAP54, CDK20, MDH1B, AGT, USP1, ZNF737, KIR2DS5, CXCL16, ZNF517, IL2RG, ANKRD6, ADGRA2, PSENEN, BCL10, NR2E1, ZNF442, PIP5K1C, MED1, ATP5MG, GOLT1B, TMEM41B, CCDC73, ZNF223, SPATA31A1, GNAT3, ATXN2L, TAF7L, KRT79, B4GALNT4, PLAAT4, PLEKHG2, G3BP2, ESRRG, CST4, MPIG6B, GTPBP10, KRT73, RDH5, MS4A2, TLX2, SP100, CDR2, ZNF43, BATF3, ZNF449, CACNA1G, CACNA1H, SH3BP1, WIZ, TRIM64, CDX2, EFNB3, SPANXB1, KPNA7, CCDC170, MARVELD3, CIMIP1, RNF5, DCD, FIGN, GPR179, BABAM2, EHD4, SPRED3, TMEM165, ADM, FTH1, INPPL1, TRNT1, APOA1, DNAJB2, WDR55, SHOC1, ZNF273, CCPG1, ZNF572, ZMYM6, RPRD2, KCNH5, LOXL2, NRXN2, LMOD2, CDKL3, PARD6G, SEMA6B, DOCK3, CGRRF1, PRRG3, C16orf46, HCFC1R1, GMCL1, CBX8, TSC22D1, PCED1A, ZNF7, PI4K2B, ARID5B, MTHFD2L, PGBD1, MYO1A, NEIL3, CBR3, CNOT1, TRRAP, AFG2B, PXMP2, PLEKHH1, EFNA4, TSHZ3, ZNF292, NAPSA, AGA, BCAP29, LUC7L3, ZNF471, TRPM1, PSME4, CEL, ZNF331, ERICH4, VIRMA, HIVEP1, FOXN2, SLC7A6, ZNF253, DVL3, CASP8, ZNF549, OGFRL1, INO80D, RXFP2, ZNF573, PTOV1, MPV17L2, MRPL15, ENDOD1, ZNF718, RNF6, SPANXA2, SACK1A, RBM43, BTN3A2, RFX7, ZNF138, CCDC142, TTC29, ZNF490, TMTC3, INKA2, UBD, HCN4, FNDC7, ZNF57, MRPL12, ARHGAP24, ZMAT1, DRC12, FLG, ARFGAP1, PHF3, ACSM3, TMEM184A, MED8, MAGI3, CDCA2, REST, MGAT4C, ZFY, RSPO3, RHOU, POU2F2, ATAT1, HRH4, SLC27A3, PTCH2, MARCKSL1, ADGB, VPS37B, KCTD3, NTAN1, GAS6, KL, ODAPH, CTCF, RP1, PMEPA1, ZNF415, GPSM1, ZNF23, R3HDM2, CDH6, UGT2A1, QSER1, RAE1, PLEKHG7, BEGAIN, LRRC17, TEX38, ASXL2, LRRC31, MICOS13, IL5, ZNF443, LSMEM1, CARF, ZIM3, CBLL1, TIMP3, SCN9A, MS4A1, FRMPD3, AP5Z1, GTSF1L, GABRD, RETREG2, ZNF484, FRMD7, CRTC1, BLOC1S2, MASP1, BTBD1, SGO1, CDC42EP1, TOR2A, SLC7A13, FAHD2A, BBS10, MOGS, C15orf40, CCDC47, TAF1C, TMOD1, BLZF1, C19orf12, COL8A1, CC2D2B, ADGRL4, ZBTB35, JHY, ZNF570, CDCP2, TTN, CIC, DGKA, PIGZ, DYRK1B, TOPBP1, LIM2, COL8A2, SLC26A8, SPAG11B, SLC26A7, NOP58, SGMS2, ASXL3, OCIAD1, RHBG, UNC50, RALGAPB, IL11, TAF11, LMTK3, CYLC2, RBBP6, COX11, NEK8, RIT2, FKTN, DACT1, CACNG3, FGF7, GALC, DNAI3, STX2, PPIG, ADAMTSL2, ZNF519, SAMHD1, CALHM5, IRS2, NUP35, SCAND3, CKLF, ZNF711, SPANXN3, BEND5, IRX5, DMBT1, ELK4, HOXB2, MARCKS, NUDT7, HACD4, NOL7, GUF1, NPS, ADGRD2, KIRREL2, ZCCHC10, TCP10L, MS4A13, PTPN5, DDX60L, RPL27A, SAAL1, ERCC6L, NOTCH4, ASTE1, CDKAL1, SPAG11A, FRMD4A, GAL3ST4, WBP11, ADAMTS1, ZNF540, BCL11A, HEXD, CNGA1, CHLSN, NUCB2, THAP5, ZNF280D, HSPA4, PTCHD3, CACHD1, OCIAD2, AKNAD1, KIR2DL3, SLC67A2, ZNF347, DISP3, ADGRL1, PCOLCE, ANKRD26, RNF39, NOBOX, CCDC144A, COXFA4L3, KCNC1, DAPL1, STK32A, TRIM17, PRKAA2, PHF20L1, TRAF3IP2, PTPN23, PWWP2A, HGS, CTSH, ZNF432, NECTIN3, ZNF583, PDZD8, CCT6B, AIDA, ADCY10, LEMD1, PRRT1, ATP2B3, ZRANB2, CCDC3, PCDH1, UBE2K, FAM111A, XRN1, RAB40C, PDE7A, OPRPN, PACC1, MISO1, VPS37D, IL15, ZNF700, TMBIM4, MUC7, CCDC122, BAZ2B, EPHB2, ENO4, AVL9, ZCCHC7, SLC30A3, TSLIG3C, SOS1, HFM1, PLGRKT, COX16, GP6, SACS, MB21D2, NUDT19, OVGP1, PHF21A, AMDHD2, NT5M, AQP7, GPC2, SALL4, UST, RBM33, CIMAP1D, TST, DGAT2L6, ZNF318, CIMIP6, IL1RAP, WRAP53, CD1E, LHCGR, KMT5B, CDH10, HTR2A, PA2G4, CREB3L3, MTRFR, ZNF514, GLIPR1L2, C14orf39, POTEE, AK9, ZNF48, DTX4, RAPH1, FAM209A, DMD, UGCG, ZNF791, CXorf66, KDM7A, RNF10, TAC4, ZNF681, ADGRA1, ZDHHC3, SPATA31A5, ZNF626, APC, HNF1B, KIAA0408, MGST1, DSTN, TYW3, ZNF668, IL17C, LGR4, CCZ1B, CCDC43, DEFB118, BAG4, ZNF844, TNFSF10, KCNQ1, SERPINA1, CCDC181, GRIK2, SPESP1, HIC1, AKT1S1, GAS2L1, IFIT1, NIFK, PRKN, C2orf72, SLC25A36, ZNF486, HOXA11, ZNF354A, ZNF234, ST6GALNAC6, RANGRF, FSAF1, ZNF804A, ARID1A, RANBP9, KCNB1, SYCP1, ABL2, TSHZ2, ZNF84, KIAA1586, YTHDC2, NUDT15, CLEC12A, MTA1, TERB1, CLSTN3, TCF7L2, MEN1, LRRC8C, IFI44, LRRC66, SLC25A33, NLRP7, BCL7C, KCTD6, CATSPERT, VAX1, CACNA1I, TTF2, NEBL, MARVELD2, GGPS1, GPATCH4, EBPL, CFAP65, RARA, TAS1R3, NLRP2, P2RY13, DEFB110, LRRCC1, TDRD1, VCF1, TSBP1, NBPF10, MYEOV, REXO2, FAM222B, NWD2, BARHL1, VPS35, LIAT1, SMYD3, CCDC34, GINS1, XPO5, ZNF180, ANKRD44, CLCN3, BTN3A1, SETD5, TP53RK, HMGN5, TTLL2, KCNC3, MCM6, MLLT6, MINDY2, CACNB2, NES, TRIM4, CFAP47, CDK12, DCLRE1C, AKAP12, AP1S1, TMPO, IWS1, AIM2, NLGN3, RPGR, LSM12, SLC24A5, QRFPR, PFN4, DTWD1, ATG5, BLOC1S6, DEDD2, RBMX2, BICRAL, RPL26L1, ZNF684, ADNP2, KNG1, KRAS, POLR1F, RAD23A, PITX3, SPDYA, ZNF675, ALG10B, IL22RA2, ZNF557, TMEM218, NDUFS4, GRIN2A, POLR1G, SYCP3, PGBD2, IL36B, RNF13, SSH2, INO80E, NR2C2, UBTD2, MCEE, HTR7, BCORL1, ADNP, ZNF26, RNASEH2B, ZNF34, ZNF708, SLC9A4, BTNL3, HECTD4, TASOR, WDR87, GP1BA, CHRNA9, BEST3, EIF4H, ZNF44, FBXL3, RPL32, DISP1, GLB1, JAML, SLC16A11, ZNF454, ZNF429, OBI1, RTN3, GPR156, AGGF1, GATC, SCAF11, QTRT2, EPHX4, KLHL42, ARHGAP17, SPTLC3, SH3GLB2, SPRTN, DEFB113, POGK, SCNN1A, MEPE, FASLG, MTFMT, MBOAT2, DMWD, EIF3J, ZSWIM2, NREP, C14orf180, ZNF735, CERK, ZNF563, UGDH, ANKRD49, SAFB2, HEATR4, NSD2, TAF15, CKAP2, CCKBR, CDH19, SETD7, DSCAML1, MTERF1, C2orf78, ZNF12, ZNF311, ARHGAP33, IFT74, RECQL, MAPDA, GLIS2, TMEM230, CBX4, ALDH4A1, ZNF416, IQSEC2, TRH, CYP4Z1, RHOQ, FANK1, VAX2, RAB11FIP5, SREK1IP1, NOTCH3, TM6SF1, ATXN3, GNAZ, ARHGAP22, ZNF468, CXorf58, ZNF124, ZNF117, CNTLN, STAMBPL1, CCDC125, YEATS4, PIEZO2, DNAH14, TMX1, PAX6, SLC16A4, FSTL4, SELL, FAM111B, SPANXC, MOB1B, SLC22A4, CTR9, ADGRF3, CSMD3, GOT1L1, SYNGAP1, GLRX2, ST8SIA6, VEGFB, TMEM97, RNF25, DYRK3, BRIP1, ADAMTSL4, TMEFF2, GRIK1, DEPDC1, ZNF799, NPM2, KIFBP, CRYGA, RAB40B, USF3, TOPORS, ZNF793, SALL2, CFAP206, KIR2DS2, TRMT1, BRSK1, MMP23B, SLC45A4, RLN1, NSUN6, ATF4, ZFP90, TMEM182, FAM13B, SLC23A2, ZNF165, HOXA3, CHPF2, IL21R, PDX1, SLC12A9, BAG5, KCTD16, ZNF567, IKBKG, ZNF365, CHD7, SLC9A2, SPAST, TTK, INTS8, RGS2, KMT5C, XRCC2, BEND3, NKAPD1, ATAD2, RNF103, ARHGAP18, TAL1, COQ2, SMAD7, GBP3, MEX3A, TRPS1, PCNT, RIOK1, CEP44, INO80B, DIDO1, ZNF133, FGF5, SCN2B, PTCH1, ZFX, GPALPP1, ZNF148, CCDC92, SPATA31A7, MDM2, PPIP5K2, AGPAT4, HS6ST2, PCDH7, SPATA2L, MTIF2, EP300, CDH5, ZNF564, KLHDC1, FAM219A, LRRIQ1, SPANXN2, SF3B2, DISP2, C16orf89, ST3GAL6, ZNF75A, CAMSAP2, TBC1D10C, SETDB2, HACD3, ZFP37, SRFBP1, CPEB2, GKN1, DEFB127, ZNF776, GOLIM4, PHF11, SLC6A3, ASIC4, NUGGC, AVEN, C1orf116, EIF2AK4, C12orf42, ZMYM1, FAHD2B, MYNN, NPY1R, UBE2Q1, ZNF341, CNTNAP3, SEBOX, RPS6KA3, NKD1, PWWP2B, RTN4RL2, THAP12, CHST9, RSRP1, ZNF552, SEMA6C, TFE3, FETUB, ZFHX4, MRPL33, WBP1, C10orf120, VCPIP1, ZBTB20, ERI2, CTLA4, ZKSCAN1, ALG10, LTBP2, PTPN20, POLE3, ZCRB1, DHX16, LIMK2, PYGO2, ZNF300, SF3B4, PRRG1, TMEM41A, PTTG1IP, PCDH15, TET3, MORC1, CSGALNACT1, HS3ST2, ASXL1, TBX4, EEF1AKMT3, SLC60A2, PRPF38B, PTCHD1, C5orf52, USPL1, KIR2DL1, KMO, ADD3, VWA1, FMO5, NXPE4, PLAG1, CKAP5, ZDBF2, ACVR2A, EHHADH, ZNF506, CXCL9, KBTBD4, CCDC152, BLM, CT55, KANSL1L, SPATA31A6, HESX1, SNAPC2, CFAP58, ITGA6, KIR3DL1, DVL1, KIR3DS1, ZMYM5, FAM216A, DNAH11, ZC3H6, DOK7, S100A8, GPR158, MRPS31, KBTBD2, SPANXA1, CBARP, EMILIN3, TTC33, SNX10, AADACL3, IQCC, PHAF1, ZNF101, CASD1, KIAA0319, ZNF219, IRF1, DDX55, DVL2, FILIP1L, KRR1, DBF4, HIC2, BRWD1, TRIM5, UTP20, ECSIT, DHRS9, RGS12, PLA2R1, TXLNB, SLC25A14, TNFAIP3, SLC22A10, PRTG, POTEF, ZNF619, FOXM1, ERG, MX2, PHF10, KIR2DS1, GPANK1, HEATR5B, RPP40, MEF2B, MYCT1, SMARCC2, ZNF701, NUP210L, PIAS3, CUX2, PABPC4, THAP9, CEP290, PHF12, COX19, RNF11, CREBBP, SEC14L5, ZBTB7C, SPINK7, KCTD8, NAA25, HLA-F, ABR, NOPCHAP1, CTNNA3, GOLGA2, TCHHL1, ZNF283, CNIH1, ZNF492, DEFB130A, ZNF195, DAPK1, IKBIP, ATL1, ADH7, METTL6, MOCS2, LRP4, DCSTAMP, PLA2G15, ZNF93, NFATC3, SIRAL2, ZNF98, WDR64, HAGHL, DAZAP1, WNT8B, ZFAND6, LZIC, PDE1B, ATXN1, OLFML3, NECTIN2, TM9SF1, PNISR, BKGD, FEM1C, TCOF1, HOXC6, TSKS, ZFP57, SLC38A10, FBRSL1, ZNF215, ZNF114, OSMR, TADA2A, LAMB4, ZNF90, MIDEAS, SPATA31A3, ASPN, TSR2, RTP5, C1orf122, BCL9L, ZMIZ1, OTUD6B, HBS1L, CST1, ZNF624, PPM1D, ZC2HC1B, SPX, RTKN2, HOMEZ, EIF2A, SETMAR, CARD6, NAPEPLD, MYL11, ZKSCAN4, MYO3B

Column: pone.0016012.s004.xls-Table_S2c-Table_S2c_Genes_with_dinucleotide_cMS_predicted_to_generate_NMD-resistant_transcripts_-1_repeat_cMS_fraemshift_mutation
Genes (430): SCAF4, MAX, NES, AP3M2, SGCG, TMPRSS9, TRIB1, BRD8, GALR3, CES5A, IL36B, PAQR5, JTB, CCNJ, APOA1, PTCHD4, PSIP1, HAPLN4, KLF3, PMEPA1, NTRK3, SPATA31G1, PPIG, PRSS12, ZNF235, LYSMD3, RCL1, ZNF502, FAM170B, ZNF205, RASL10A, CNBD2, MTX2, ZNF709, ADGRA3, DBH, ZNF717, OBSCN, CSNK1D, CDPF1, RANBP1, WDR93, KCNS1, ANXA13, PIH1D2, HMG20B, DUSP9, ZNF84, SRSF3, HOMER2, RNF207, GABPB1, PPP2R2B, CACNA1C, CDHR4, FAM107A, WDR87, ZNF229, ZNF263, FLG2, SACK1B, BMPR1A, GBA3, SLC52A1, MADCAM1, RBP5, CFAP57, TMEM151B, APC, MTMR14, DZIP1L, INF2, NEBL, RAB33B, INSR, RPS4X, MAT2A, EGR1, VMO1, ECI2, ALDH9A1, USP36, GABPB2, ZNF20, SPATA20, TEX13A, NPY1R, EFR3A, DPYSL4, RTN4RL2, OAZ1, CACNG5, ZNF587, TBX1, STRIP2, ROR1, ZBTB35, ZNF292, CHST13, GRIN2D, ZNF408, CCDC127, PRDM9, ZNF816, GPR153, AGT, IFNLR1, ICOSLG, TADA2A, ZNF33A, ZNF287, FBRSL1, NKAP, APOE, SWAP70, PRLR, PPP2R5A, GET3, SP1, LEMD1, ELP5, HBS1L, TNFRSF13B, SPATA31A7, RDH14, DPH6, SPIRE1, PCDH15, RGPD3, ZNF442, SYT4, SREK1, ZNF394, INHBE, LKAAEAR1, AIF1L, SYDE1, MYF5, GSDMA, LRRC52, C7orf25, PRPF38B, NRM, R3HCC1L, SNRNP35, COL10A1, MTMR2, PRF1, H3-3B, CPSF6, FZD4, ENAM, NKAPD1, GABRG2, PSMC3, ZNF844, CCDC137, ZNF334, C1orf141, ZNF655, CALCA, STAG1, NOP53, ARID4B, RTN4RL1, XAGE1A, TMEM225, RP1L1, DSP, SOS1, RBP2, GAL3ST3, GLYATL3, NYNRIN, LEF1, NUTM2A, ZNF528, LRP5, CYB5D2, SPI1, ANKRD20A1, MAPK7, SMC4, DNAAF19, TBL1X, YY1AP1, IFT81, MEPE, GRIK3, MICAL3, DDX42, SLC6A13, PTPRH, L1TD1, TMEM252, ZNF470, F2RL1, ACVRL1, IL18, XPO1, PDE9A, CNTN5, ZFP28, AMDHD1, DVL3, PPP1R3F, PTF1A, SPATA31A5, EPB41L4B, NCR2, SLC16A8, HPSE2, RGPD1, TEX2, PRSS38, GAMT, ZNF395, MAP3K9, HES6, ZNF567, STS, THSD4, FOXO3, OC90, ZNF577, KHDC4, CARMIL1, ZNF45, RGPD8, FAM9B, KIAA0232, ZNF875, HAUS8, RBBP6, HTATSF1, ZNF627, ZNF37A, TRH, RGPD5, LANCL1, GLIS2, ZNF169, WDR20, TMCC3, ZNF33B, KLHL11, INPP1, MAPK6, GAL3ST2, C12orf71, TNFRSF18, ZNF417, AKAP12, MTO1, PDIA6, DST, ZNF471, CDS1, PRRG3, PDXP, ALG12, ZNF572, HOXA3, PLEC, RGPD4, HOOK3, RESF1, PPP1R15B, NUP188, MYEF2, CD226, ARHGAP32, DAAM1, NUTM2B, SBK1, ZNF782, RPS4Y1, IRX1, SLC39A3, DLG2, ABCD1, ZBTB20, ZNF823, ZNF670, FGFRL1, ZNF596, PPP2R2D, CIMIP6, MKI67, MCOLN3, DUSP8, CCNA1, CRYGD, C14orf180, TMEM208, ZKSCAN1, TENT4A, ADPGK, DIDO1, DPP4, GIMAP4, XAGE1B, SCAF8, SNX20, TXNDC11, FLVCR2, TGIF1, MEX3D, ZIM2, TRPM3, GON4L, MYO3A, PSMA6, GDF6, IFNGR1, PHF12, CXCL13, ZNF18, OTUD7A, ZNF573, CTF1, ZNF25, MROH2B, ZNF23, AK9, ZEB1, TTN, ANKRD13B, SMARCA1, TAF1C, NT5C2, ZNF248, INHA, KCNH1, SBSPON, BEND7, HMGN5, PROKR1, ZNF75D, WBP1L, NUTM2E, ACKR1, RSPH3, FAM111B, FGFR1, ZNF12, C10orf71, AKAP17A, POLR1B, FREM2, CCDC181, ACIN1, ZNF689, ZNF589, ARHGEF25, HBD, ATP6V1D, GABRA4, NEURL4, CHD6, ZNF500, LTC4S, SLIT1, PLXNA4, ZNF793, NOP58, NTN3, IL25, EPS15, CD80, JAG1, CCN6, ZNF774, CCPG1, C2orf78, RGPD6, OTUD4, NXPH4, CAVIN4, TIPE3, KRT20, PPP1R3C, WARS2, HIVEP1, CRELD2, GOLGA5, ZNF26, MS4A6A, NRG2, RIOK1, TM7SF3, TAL1, ZNF490, OVOL2, CIBAR2, ZNF135, TBX3, RGPD2, BCL7C, BRD10, PCK1, ARTN, CNOT11, GCC2, ZNF233, ZSCAN23, BTNL8, IL4I1, NAT16, MAGI2, GPSM3, NKRF, SPINT3, IP6K2, ACTG2, MARK2, TMEM151A, DROSHA, LEPROT, FILIP1L, CTNNA1, ISY1, FAXDC2, ZNF8, KCNJ8, ZNF337, NPLOC4, CISD3, DNPH1, ZNF519

Column: pone.0016012.s004.xls-Table_S2d-Table_S2d_Genes_with_dinucleotide_cMS_predicted_to_generate_NMD-resistant_transcripts_-2_repeat_cMS_frameshift_mutation
Genes (428): ZNF519, ZNF408, CCNA1, INSR, ARHGEF25, PHOSPHO1, PRDM9, RETREG3, LANCL1, NRM, ZNF717, SCAF8, AQP3, ZNF528, DNPH1, ZNF263, FLVCR2, CRYGD, RSPH3, ZNF589, GABRG2, SPI1, MAGI1, CDS1, TMEM225, ZNF33B, ZNF782, STS, PPP2R5A, TMEM252, AGT, NUP188, KIAA0232, CCPG1, ZNF287, PMEPA1, OBSCN, PTPRH, ZNF471, BEND7, APOE, TRIB1, NES, ZNF45, ZNF12, ARHGAP32, C10orf71, SLC52A1, DLG2, ZNF490, SLC39A3, TTN, CNBD2, HES6, IRX1, ZFP28, TGIF1, ZNF135, NUTM2E, C12orf71, IFNLR1, ZNF823, CES5A, HAUS8, CALCA, PTTG1, DPYSL4, GABPB2, MTO1, CTF1, ZNF33A, CCDC181, NYNRIN, TMEM151B, DUSP8, HBS1L, PPP1R15B, TM7SF3, PIM3, NOP53, MEX3D, FZD4, TBX1, ISY1, SPATA31A5, NTRK3, RBBP6, IL4I1, CD226, DSP, ZNF334, JAG1, PRLR, FGFRL1, FAM107A, TMCC3, PAQR5, RTN4RL2, PRPF38B, ZNF417, ZNF689, CACNA1C, SGCG, PROCA1, USP36, HTATSF1, CCN6, RESF1, NKRF, ZNF572, NMD3, RIOK1, MAX, IL25, MAP3K9, FHL1, GLYATL3, STRIP2, DUSP2, STK38, RBP2, URAD, NCR2, TRH, SBK1, ZNF394, ZNF25, WDR20, SBSPON, PTGER1, NT5C2, NKAP, FGF20, GSDMA, NUTM2A, ZNF875, CDY1B, ELP5, TMEM151A, NKX1-2, KRT20, ZNF18, NRTN, SACK1B, DPH6, R3HCC1L, SMC4, DVL3, CDHR4, STAG1, CIMIP6, ZNF8, ZNF442, BRD8, SWAP70, LEMD1, PCDH15, TRPM3, ZNF844, ZKSCAN1, CDHR2, ZNF502, ADPGK, PPIG, RASL10A, HIVEP1, XPO1, ENAM, GPR153, TENT4A, PSIP1, RNF121, NEURL4, EPS15, C18orf32, BMPR1A, GFRA4, KLF13, CARMIL1, CIBAR2, OAZ1, MAPK6, AKAP17A, LKAAEAR1, PDIA6, ACTG2, RCL1, ZNF248, DNAAF19, ROR1, MADCAM1, CHD6, CCNJ, CEACAM5, NUTM2B, NCOA5, PRSS38, ZIM2, NPY1R, IL36B, CCDC137, VMO1, VPS29, DAAM1, CNOT11, CDY1, WDR93, RANBP1, ACIN1, ZNF37A, MAPK7, MS4A6A, PLXNA4, IP6K2, ZNF573, RPS4Y1, SCRT1, ALG12, ZNF577, GPSM3, MICAL3, THSD4, CYB5D2, DST, RP1L1, TXNDC11, HOMER2, NRG2, ZNF709, DIDO1, SMARCA1, L1TD1, FAM111B, CCDC127, EPB41L4B, SPINT3, C7orf25, PHF12, YY1AP1, WDR87, ZSCAN23, SLC6A13, ADGRA3, FILIP1L, ZNF233, IL18, WBP1L, FIP1L1, HOXA3, ZEB1, ZNF500, PCK1, ZBTB35, KCNG2, ZNF20, PTCHD4, IFNGR1, AKAP12, NPLOC4, COLEC10, DUSP9, CTNNA1, POLR1B, TADA2A, SOS1, SLIT1, KLF3, GOLGA5, ATP6V1D, ZNF470, ZNF596, ANXA13, PTH2, PPP2R2B, RNF14, FOXO3, ZNF816, OVOL2, DDX42, GRIN2D, ZNF655, AIF1L, ZNF337, GIMAP4, FREM2, OTUD4, RBP5, PRRG3, GRIK3, INHA, ZNF23, TEX13A, OTUD7A, LEF1, CDC25A, TMEM208, LEPROT, EGR1, MARK2, ZBTB20, RTN4RL1, CISD3, C14orf180, PROKR1, CDPF1, FBRSL1, GAMT, KLHL11, RPS4X, RAB33B, GON4L, INPP1, PIH1D2, SSX2, RHEBL1, PSMC3, SRSF11, SRSF3, NAT16, VDAC3, ZNF670, GABPB1, SYDE1, DZIP1L, ZNF84, COL10A1, MAT2A, AMDHD1, INF2, ZNF26, BRD10, MYF5, RARS1, PRF1, HOOK3, ZNF627, NOP58, APOA1, GLIS2, ZNF235, ARTN, SP1, DPP4, DROSHA, KCNH1, C1orf141, HMGN5, NKAPD1, H3-3B, PIGY, ZNF793, TBX3, CHST13, FLG2, ZNF75D, ABCD1, DNAJC8, SH2B2, CD80, TBL1X, GAL3ST2, SLC16A8, ZNF774, GABRA4, OC90, NKX6-2, MEPE, MKI67, CRELD2, ZBTB24, TNFRSF13B, LTC4S, ACVRL1, MTMR2, SPIRE1, TIPE3, FGFR1, MAGI2, CAVIN4, EFR3A, HMG20B, ZNF169, CNTN5, PSMA6, ZNF229, ECI2, HAPLN4, PDE9A, APC, ZNF292, FAM170B, AK9, PRSS12, F2RL1, ZNF567, C2orf78, PPP1R3F, MTX2, ACKR1, GDF6, PPP1R3C, PHF1, PPP2R2D, MYD88, WARS2, ZNF587, FAM9B, CACNG5, PLEC, PTF1A, SCAF4, SPATA31G1, MYO3A, TONSL, NT5DC4, ARID4B, SPATA31A7, ANKRD13B, ZNF205, ALDH9A1, JTB, LYSMD3, ANKRD20A1, CXCL13, NKPD1, CFAP57, KCNJ8, RNF207
